Paper: PMC8996990
Gene lists read by software from the paper's tables and supplementary files (Rummagene). Names were converted to human gene symbols, whatever the organism studied; row order is not kept.

Column: cancers-14-01629.nxml--Unnamed_1; cancers-14-01629.nxml--Gene
Caption: **Table 2**  Cross-sample characteristics of gene expression based on mRNA array (n = 100) and somatic alterations based on SNP array (n = 76) for the 24 genes in ESCCUnderCACNA1CCACNB2CD46CD58COL11A1CYP2C18CYP2C9DAPK1GLS2IGF1RITPR1MS4A1N4BP2L1NCAM1NCAPD2NRP1PARD3PDCD1LG2PTPRMRARBST6GAL1TCF7L1TCF7L2ZBTB16
Genes (24): CACNA1C CACNB2 CD46 CD58 COL11A1 CYP2C18 CYP2C9 DAPK1 GLS2 IGF1R ITPR1 MS4A1 N4BP2L1 NCAM1 NCAPD2 NRP1 PARD3 PDCD1LG2 PTPRM RARB ST6GAL1 TCF7L1 TCF7L2 ZBTB16
